Gene lists read by software from the paper's tables and supplementary files (Rummagene). Names were converted to human gene symbols, whatever the organism studied; row order is not kept.

Genes (5): GAPDH MEF2C MYH4 TNNI1 TNNI2
Column: JCSM-15-949-s001.pdf-1-SAA1

Paper: PMC11154747
